Gene lists read by software from the paper's tables and supplementary files (Rummagene). Names were converted to human gene symbols, whatever the organism studied; row order is not kept.

Genes (37): AFF3, ANAPC1, ASXL2, CDH13, CDHR3, CRTAC1, CTNND2, FHIT, GPC5, GPR158, GRIN2A, HACE1, IFNA10, IFNA16, IFNA17, JAZF1, KCNMA1, KLHL9, MICB, NKD1, NOS1AP, NPSR1, OR6T1, OR8D4, PDZD2, PLCG2, POPDC3, PPARGC1A, PRDM2, PSD3, PTPRD, RBM20, RELN, STX8, TRIM2, YWHAG, ZFPM2
Column: v1.xml-Table_2-Gene_b

Genes (28): AGBL4, ARID1B, ASIC2, ASXL2, CAMK1D, CERK, CLEC16A, CTNND2, DOCK1, DTD1, ENTREP2, GRIN2A, INTS10, KDM2B, LHCGR, MYT1L, NPSR1, NTNG1, OR6T1, POPDC3, PPARGC1A, PTGER3, PTPRD, RELN, TBC1D2, TRIM2, YWHAG, ZFPM2
Column: v1.xml-Table_3-Locus

Genes (10): AKAP12, CAMK2D, CDH4, CSMD1, GRIN2A, GSG1L, KDM4C, MACROD2, MAGI2, MTHFD1L
Column: v1.xml-Table_4-Locus

Paper: PMC3640650
